Gene lists read by software from the paper's tables and supplementary files (Rummagene). Names were converted to human gene symbols, whatever the organism studied; row order is not kept.

Genes (55): GJC2, TPP1, TMEM240, ATM, POLR3A, LAMA1, STUB1, ATP13A2, KCND3, TRPC3, KCNC3, EXOSC3, SYNE2, RNF170, HSD17B4, APTX, WFS1, SLC2A1, OPA1, COQ8A, PSEN1, KIF1A, CACNA1A, MMACHC, COQ4, SPTBN2, ANO10, KCNA2, AARS2, PMM2, ITPR1, SPG7, ABCD1, SPTAN1, SLC9A6, KIF1C, PNPLA6, TTPA, MME, PRNP, AFG3L2, DNMT1, ERCC4, RNF216, PLA2G6, CACNA1G, TTBK2, HARS1, RARS2, SETX, MFN2, STXBP1, SYNE1, PRKCG, POLG
Column: ijms-22-08490.nxml--Gene_Ref_Seq

Paper: PMC8395181
